Paper: PMC8012614
Source: Rummagene, which extracts columns of genes from supplementary tables. Genes are given as human symbols even where the study used another organism, and not in the table's order.

Column: 41598_2021_86316_MOESM1_ESM.docx-5-Targets
Caption: to normal mucosa, in a set of 48 samples which included 30 tumors and **1**  Supplementary Information
Genes (37): ANKRD46 ANXA1 APP C15orf40 CDC42 CDC50B CLN8 COASY DAB2 DIPK1C ETS2 EZR FOXO3 IGDCC4 INA KRAS MAP3K9 MYB MYO10 PACS2 PARD6B PHLPP1 PPIC PRKCH PTGS2 RAB22A RAC1 S100A9 SERP1 SMAD3 SPOP TARBP2 TATDN2 TGFBR2 TGFBR3 TIAM1 UQCRB
